Paper: PMC9205485
Source: Rummagene, which extracts columns of genes from supplementary tables. Genes are given as human symbols even where the study used another organism, and not in the table's order.

Column: pone.0270227.s001.docx-0-Gene_ID
Caption: polymerase chain reaction (RT-qPCR) was performed on the samples using Taqman probes detailed in **S1 Table**  List of probes assayed in RT-qPCR.(DOCX)  Click here for additional data file
Genes (23): SMAD3 TIMP1 VIM SMAD2 BMP4 SP7 MMP2 COL1A1 COL3A1 BMP2 FN1 TNFRSF11B SCX BGLAP ITGB1 ACTA2 ELN MMP1 VCL CDH11 RUNX2 BMP6 SPP1
